Paper: PMC10071819
Source: Rummagene, which extracts columns of genes from supplementary tables. Genes are given as human symbols even where the study used another organism, and not in the table's order.

Column: can-22-2553_supplementary_table_s3_suppst3.xlsx-Venn_diagram-Unnamed_0
Caption: Table S3  Click here for additional data file
Genes (1139): A2M A3GALT2 ABCA7 ABCC1 ABCC4 ABHD13 ABHD17A ABHD5 ABI1 ABTB2 ABTB3 ACAN ACAT2 ACOT9 ACOX2 ACP7 ACSBG1 ACSL3 ACSL6 ACTG1 ACTG2 ACTN1 ACTR2 ACVR1 ADAM12 ADAM9 ADAMTS12 ADAMTS7 ADAMTSL4 ADCY1 ADD2 ADGRE5 ADGRG1 ADGRG6 ADM ADSS1 AFF2 AFF4 AGXT AHR AIF1L AIPL1 AK5 AKAP12 AKIRIN1 AMIGO2 ANGPT2 ANGPT4 ANKRD1 ANKRD13B ANKRD28 ANKRD50 ANKS6 ANO1 ANTXR2 ANXA1 ANXA11 AOC1 AP1S3 APBB2 APH1B APOA1 AQP3 ARC AREG ARF4 ARHGAP1 ARHGAP21 ARHGAP40 ARHGEF28 ARHGEF3 ARHGEF5 ARHGEF7 ARIH2 ARL4C ARL5B ARL8A ARPC2 ARPC5 ASAP1 ASAP2 ASPNAT ATF3 ATG9B ATOSB ATP13A3 ATP2C2 ATP8A2 ATP8B1 ATXN7 AVL9 AVPR1A B3GNT7 BASP1 BBS4 BCAR1 BCAR3 BCL2L1 BCL2L15 BCLAF1 BCR BDNF BEND5 BFSP1 BHLHE40 BICDL1 BLCAP BLTP3B BMP1 BMP3 BMP7 BNIP3L BOK BTBD3 BTBD7 BTG1 BTN1A1 CAB39 CACHD1 CACNB3 CADM1 CAMK1G CAMK2D CAMKK1 CAMSAP3 CAP1 CAPN5 CARD14 CARMIL1 CASP3 CASP9 CAST CATSPERD CAV2 CBFB CBLB CBLN1 CBS CCDC12 CCDC120 CCDC125 CCDC68 CCN1 CCN2 CCND1 CCNJL CD164 CD276 CD2AP CD300LB CD40 CD55 CD82 CD9 CDA CDC42BPB CDC42EP5 CDCP1 CDH1 CDH13 CDH2 CDH23 CDH3 CDH6 CDHR2 CDK18 CDKN1A CDKN2B CDSN CDYL2 CEACAM16 CEL CELA2A CELA3B CELF2 CEP170B CEP70 CGNL1 CHD2 CHD5 CHMP1A CHMP2B CHMP4C CHST2 CHSY3 CIB2 CIC CIRBP CISH CITED1 CITED2 CLCN6 CLDN1 CLDN4 CLDN6 CLIC1 CLIC3 CLPS CMTM6 CNIH2 CNKSR2 CNN1 CNNM4 CNOT12 CNTFR COBL COL11A1 COL12A1 COL17A1 COL18A1 COL2A1 COL5A2 COMMD10 CPA1 CPA4 CPE CPNE9 CPXM1 CRCT1 CREB3L3 CRLF1 CRTC3 CRY1 CSF2 CSF3 CSGALNACT1 CSN3 CSNK1E CSRNP1 CTNNA1 CTNNAL1 CTNNB1 CTRB1 CTSE CTSH CTSK CTSL CTXN1 CUL3 CUZD1 CX3CL1 CXCL1 CXCL14 CYP51A1 CYSTM1 CYTH2 DAB2IP DACH1 DAG1 DAPK1 DBN1 DCBLD1 DCHS2 DDIT4 DDX19A DDX19B DENND2C DENND3 DEPDC7 DHCR24 DHH DIAPH1 DIP2A DIP2B DIRAS2 DLG5 DLL4 DMTN DNAH14 DNAI7 DNAJB1 DNAJB12 DNAJC5 DNM2 DOCK5 DOCK8 DOCK9 DOK2 DSE DSG2 DSG3 DSP DSTN DUSP1 DUSP10 DUSP4 DUSP5 DUSP7 DVL3 DYNC1LI1 DYRK2 DYRK3 E2F8 EAF1 ECE1 ECM1 EDN2 EEA1 EEIG1 EFHD2 EFNA1 EGR1 EHD4 EIF2AK3 ELF1 ELMO2 EML2 EMP2 ENDOD1 ENPP1 ENTPD3 EPB41L2 EPB41L5 EPC2 EPCAM EPHA2 EPHA4 EPHB2 ERC2 ERCC1 EREG ERFE ERICH1 ERO1A ERRFI1 ESRP1 ESYT3 ETS1 EXOC6 EZR F2R F2RL1 F3 FADS3 FAM107B FAM110A FAM110C FAM167A FAM229A FAM76B FAM78B FAM81A FARP1 FAXC FBLIM1 FBLN2 FBRSL1 FBXO17 FBXO34 FBXO4 FBXW10 FCHO1 FCSK FDFT1 FDPS FERMT2 FGA FGB FGD1 FGFBP1 FGFRL1 FGG FHAD1 FHDC1 FHIP1A FHL2 FHL3 FLNA FLT4 FMNL2 FMNL3 FN1 FOS FOSB FOXN3 FOXO1 FOXP4 FRMD6 FRMD8 FRMPD1 FSCN2 FST FSTL3 FTCD FUBP3 FURIN FZD3 GAB2 GABRE GADD45A GADD45G GALC GALNT1 GAREM2 GARIN1A GATA3 GATA6 GCNT3 GDF6 GDNF GFOD1 GGACT GGCT GHR GIT1 GJB2 GJB3 GJB4 GJB6 GK5 GLIPR1 GLP1R GNAI2 GNPDA2 GOLGA2 GOLGA5 GORASP2 GP2 GPC6 GPD2 GPN2 GPR137B GPR25 GPR3 GPR4 GPRC5A GPSM1 GRAMD2A GREM2 GRIP1 GSE1 GSTA1 H1-2 H3C2 H4C1 H4C8 HAL HAVCR2 HBEGF HCN1 HECA HERC3 HHEX HILPDA HIVEP1 HK1 HMGA1 HMGA2 HMGCR HMGCS1 HOGA1 HOMER3 HRCT1 HS3ST3B1 HS6ST2 HSD17B12 HSD17B7 HSPA1A HSPA1B HSPA2 HTR1D HTR2A ICMT IDI1 IDO1 IDO2 IER3 IFITM10 IFNLR1 IGF2BP2 IGFBP3 IGSF1 IGSF5 IL17D IL17RD IL1A IL20RB IL23A ILDR1 ING2 INHBA INO80C INPP4B INSIG1 INSM1 IPPK IRX3 ISM1 ITGA3 ITGA5 ITGA6 ITGB1 ITGB3 ITGB4 ITGB6 ITIH5 ITPKC ITPR3 IVL JAG1 JAK1 JUNB JUND KAZN KCNAB3 KCNH2 KCNK1 KCNMB1 KCTD11 KCTD13 KCTD4 KCTD6 KDELR3 KDM6B KIF3B KIF3C KLC3 KLF4 KLF6 KLHL26 KLHL32 KLK6 KLK7 KLK8 KLRC1 KLRC2 KPRP KRAS KREMEN1 KRT17 KRT18 KRT7 KRT8 KRTAP17-1 KSR1 LAD1 LAMA3 LAMA5 LAMB3 LAMC2 LARGE2 LAS1L LASP1 LATS2 LDLR LDLRAP1 LEFTY1 LGALS9 LGR6 LIF LIN7C LITAF LMO1 LMO7 LONRF1 LOX LOXL4 LPGAT1 LRATD1 LRFN4 LRP10 LRRC10B LRRFIP2 LRRN1 LSS MACO1 MAFF MAGED2 MAGI2 MALL MANBA MAP2K1 MAP3K2 MAP3K20 MAP3K9 MAP4K3 MAP4K5 MAP6 MAP7 MAPK15 MAPK4 MAPK6 MAPK8 MARCKSL1 MAST1 MAST4 MBOAT1 MBOAT2 MBP MCTP1 MDFI MECOM MED15 MEIS3 MELTF METTL25 MEX3D MFAP3L MGAT4B MGAT5 MIA2 MICAL1 MICAL2 MICALL1 MICALL2 MIMS2 MISP MMD MMP10 MMP13 MMP24 MMP3 MORC3 MORC4 MOSPD1 MPHOSPH6 MPZL1 MPZL2 MPZL3 MRTFA MSANTD3 MSLN MSMO1 MSN MSX2 MTDH MTMR10 MTOR MTPN MUC16 MVD MXD1 MYCL MYL12A MYO10 MYO15A MYO1B MYO1D MYO3B MYO5B MYOF MZT1 N4BP2L1 NANOS1 NAT2 NBEAL2 NBL1 NCK2 NCMAP NCS1 NCSTN NDEL1 NDFIP2 NDP NDRG1 NDST1 NDST3 NECTIN3 NECTIN4 NES NGF NHSL1 NIBAN2 NID1 NID2 NIPAL1 NKAIN1 NMNAT2 NMT2 NOL4L NOS1AP NOTCH1 NPNT NPTX1 NPTXR NR4A2 NR5A2 NRARP NRG1 NRK NSDHL NT5C2 NT5E NTAN1 NUCB2 NUDT18 OGA OLR1 OPLAH ORAI1 OSGIN1 OTUD7A OVOL1 PABPC1L PACSIN2 PADI1 PADI2 PADI3 PADI4 PAK6 PALLD PALMD PAPLN PAQR5 PAQR7 PARD3 PARD6B PARP16 PARP4 PARVB PCDH1 PCDH17 PCDH7 PCDH9 PCDHGA11 PCDHGA7 PCDHGA9 PCDHGB6 PCDHGB7 PCOLCE2 PCYT1B PDCD10 PDCD6 PDE3B PDE4B PDE9A PDGFRL PDLIM2 PDLIM7 PDP1 PER1 PER3 PERP PFDN1 PGF PGM3 PHACTR4 PHC2 PHF3 PHLDA2 PHLDB2 PIEZO1 PIK3CB PIK3R2 PIM1 PIM3 PIP4K2C PIP5K1A PIP5K1B PITPNC1 PITPNM3 PKP1 PLA1A PLAG1 PLAT PLAU PLAUR PLEKHF2 PLEKHG2 PLEKHG3 PLEKHN1 PLK2 PLPP2 PLS1 PLS3 PMAIP1 PNPLA6 POLD4 PON2 POU2F1 POU6F1 PPARD PPP1R13L PPP1R15A PPP1R18 PPP1R2 PPP2CB PPP2R2C PPY PRDM1 PRDM8 PRDX5 PRKCG PRKX PRNP PROC PROKR2 PROX1 PRRG2 PRRG4 PRSS12 PRSS2 PRSS22 PRSS27 PRX PRXL2A PSCA PSMD8 PTBP3 PTGS2 PTK2B PTK7 PTPDC1 PTPN21 PTPN23 PTPN9 PTPRG PTPRJ PTPRK PTPRN PTTG1IP PXDC1 PYY QRICH1 QTMAN R3HCC1 RAB11FIP1 RAB11FIP5 RAB31 RAB38 RAB5A RAC3 RAD54L2 RAET1E RAP1B RAP2A RAP2B RASA1 RASA2 RASAL2 RASGRF1 RASSF1 RBBP8NL RBPJL RBPMS RCAN3 RDH11 REEP3 RELL1 REM2 RFLNB RGP1 RGS1 RGS12 RGS20 RGS3 RHBDF2 RHBDL2 RHOA RHOC RHPN1 RIN1 RIOK3 RIPOR1 RLF RNF11 RNF138 RNF152 RNF180 RNF183 RNF19B RNF24 RNF38 RNF39 RNPC3 ROCK2 RORB RPS6KA4 RRAGC RRAS RSPH4A RTKN RTL5 RTN4 RUFY4 RUSC2 S100A11 S100A14 S100A16 S100A3 S100A6 SACK1F SACK1G SACK1H SALL1 SAMD10 SAMD4B SC5D SCAMP2 SCCPDH SCD5 SCEL SCIN SCYL2 SDC1 SDC4 SEMA3E SEMA3F SEMA4B SEMA6D SERINC2 SERPINB2 SERPINB5 SERPINB8 SERPIND1 SERPINE1 SERPINE2 SERTAD2 SF3B4 SFN SGK1 SGPL1 SGSM1 SH2D5 SH3BGRL2 SH3PXD2B SHC4 SIAH1 SIDT2 SIGLEC15 SLAIN1 SLC12A1 SLC12A4 SLC17A5 SLC20A1 SLC20A2 SLC22A23 SLC25A13 SLC25A29 SLC2A1 SLC2A5 SLC30A1 SLC39A8 SLC4A11 SLC4A7 SLC52A3 SLC60A1 SLC67A2 SLC9A2 SLCO2A1 SLCO4A1 SLIT1 SLITRK5 SMAD2 SMAD3 SMARCC1 SMIM3 SMOX SMU1 SMURF1 SNN SNTB2 SNX14 SNX7 SNX9 SOCS6 SOX13 SP2 SPARCL1 SPATA6 SPECC1 SPHK1 SPIN1 SPINK2 SPNS2 SPRED3 SPRR1A SPRY2 SPRYD3 SPSB3 SPTY2D1 SQLE SRC SREBF2 SRGAP3 STAC STAM2 STARD4 STAU2 STC1 STK24 STK39 STOM STX7 STYX SUGCT SULT2B1 SUSD4 SYCP1 SYNPR SYS1 SYTL1 TAB3 TAF4B TAFA5 TATDN2 TBC1D2 TC2N TCAF2 TCP11L1 TDRD7 TENT5B TESK1 TGFA TGFB1 TGFBR1 TGFBR2 TGIF1 THBS1 THOC6 THSD1 THSD7A TINCR TIPARP TIRAP TJP2 TLCD2 TLE2 TLE4 TLE5 TM6SF2 TM7SF2 TMCO4 TMEFF1 TMEM163 TMEM171 TMEM184B TMEM200C TMEM202 TMEM51 TMEM63A TMEM63B TMEM71 TMEM82 TMPRSS11B TMPRSS11E TMTC2 TMTC4 TNFAIP3 TNFRSF12A TNIK TNK1 TNKS2 TNNT2 TOX TOX3 TPD52 TPD52L1 TPM4 TPRG1L TPT1 TRAF3IP2 TRAF4 TRAF6 TRAPPC10 TREH TREX2 TRIM10 TRIM15 TRIM2 TRIM26 TRIM29 TRIM33 TRIM6 TRIM67 TRIOBP TRPA1 TRPC1 TSG101 TSLIG3C TSPAN1 TSPAN15 TSPAN7 TTBK2 TTC39B TTC9 TTYH2 TUBA1A TUBB2B TUBB6 TUFT1 TUSC1 TUSC3 TUT7 TWF1 TXNRD1 UBE2E1 UBE2E2 UBE2E3 UBXN2A UCN2 UGCG UNC5B USP3 USP43 USP53 UTP14C UTRN UTS2 UXS1 VASH2 VCL VEGFA VEGFC VGLL3 VOPP1 VPS11 VPS37B WDFY1 WDFY3 WFDC2 WFDC8 WFIKKN1 WFS1 WLS WNT7B WSCD1 WWC2 WWTR1 XPA XPNPEP1 XRN2 YKT6 YPEL5 ZBTB22 ZBTB39 ZBTB42 ZC3H11A ZC3H6 ZDHHC20 ZDHHC3 ZDHHC5 ZFAND2A ZFP28 ZFP36L2 ZFP64 ZFP90 ZG16 ZSWIM4

Column: can-22-2553_supplementary_table_s3_suppst3.xlsx-Venn_diagram-Supplemental_Table_2_Venn_Diagram_Overlapping_Genes
Caption: Table S3  Click here for additional data file
Genes (368): A2ML1 ABHD11 ADAMTSL5 ADM ADORA2B AGRN AGTRAP AHNAK2 AIG1 ALDH3B1 ALDOA ALG3 ALS2CL AMIGO2 ANLN ANXA1 ANXA2 ANXA8 ANXA8L1 AP1S3 APLP2 AREG ARHGAP32 ASAP2 ASPH B3GNT3 B4GALT5 BAIAP2L1 BCAR3 BCL2L1 BCL9L BIK BIRC5 BMAL2 C19orf33 C3orf52 CALB2 CAMK2N1 CAPN1 CAPS CARD19 CAV2 CCDC120 CCDC9B CCNA2 CCNB1 CCNB2 CCND1 CDC20 CDCA4 CDCA5 CDCP1 CDH3 CDK16 CDT1 CELSR1 CENPA CGB7 CITED4 CKS1B CKS2 CLBA1 CLDN4 CLIC3 CLMB CMTM7 CNKSR1 COA8 COL7A1 COX6B2 CP CRABP2 CSTB CTSV CTTN CYP24A1 CYP27C1 DKK1 DMKN DSG2 DVL1 DYNC2I2 E2F1 E2F7 EGLN3 EIF4EBP1 ELMO3 ENO1 ENO2 EPHA2 EPN3 EPS8L2 ERBB2 EREG ERGIC3 ERO1A ERRFI1 ESPN ESRP1 EVPL EXOSC7 F11R FAM162A FAM222B FAM3C FGFRL1 FHIP1A FKBP4 FLNB FOXM1 FOXQ1 FRMD5 FSCN1 FTSJ1 FXYD3 GALE GAPDH GGH GJB3 GMPS GNA15 GPR39 GPR87 GPRC5A GRB7 GRHL1 GRHL2 GSTO2 GSTP1 GTF2IRD1 H1-0 HAS3 HJURP HK2 HMGA1 HMGA2 HRH1 HSBP1L1 HSF1 ID1 IGF2BP2 IGSF9 IL1RAP INF2 INSIG2 IQGAP3 ITGA3 ITGB4 ITGB6 JPT1 JUP KCNN4 KDF1 KIF15 KIF18A KIF20A KLC3 KLF5 KRT14 KRT15 KRT16 KRT17 KRT18 KRT19 KRT5 KRT6A KRT6C KRT7 KRTCAP3 KYAT1 LAD1 LAMA3 LAMB3 LAMC2 LDAF1 LDHA LETM2 LRRC8A LRRC8E LSR LTBR LY6E MAL2 MALL MANBAL MAPK15 MBOAT2 MELTF MET MFSD2B MGAT4B MLPH MPZL2 MRGBP MROH6 MST1R NECTIN4 NEK2 NHSL3 NIBAN2 NMB NMU NR1D1 NR2F6 NT5E OCIAD2 P2RY2 P4HA1 PACSIN3 PARD6B PCDHB9 PEDS1 PERM1 PERP PFKP PGK1 PIAS3 PIERCE1 PIMREG PITX1 PKM PKMYT1 PKP3 PLAT PLAU PLEC PLEK2 PLEKHN1 PLK1 PLP2 PLPP2 PLXNA1 PLXNB2 PMEPA1 PNCK POC1A POLB POLR2H PORCN PPARG PPDPF PPL PPME1 PPP1R13L PPP1R14B PPP4R1 PRELID2 PROM2 PROSER2 PRSS22 PRSS8 PSMC3IP PSMG3 PTGES PTK6 PTPRF PTPRU PTTG1 PTTG1IP PYCR3 RAB25 RAC1 RARG RCE1 RECQL4 RHOD RHOV RIPK4 RPN1 RRAS RUVBL2 RYK S100A10 S100A11 S100A16 S100A2 S100A6 S100P SACK1A SACK1H SAPCD2 SCNN1A SDC1 SDC4 SEMA4B SERINC2 SERPINB3 SF3B6 SFN SH2D3A SH3RF2 SHARPIN SIM2 SIX4 SLC16A3 SLC16A5 SLC25A10 SLC25A37 SLC25A39 SLC2A1 SLC2A4RG SLC35D4 SLC35F2 SLC38A5 SLC39A11 SLC75A1 SLPI SOX9 SPAG16 SPAG4 SPATS2L SPINT1 SPTBN2 SSH3 ST14 ST6GALNAC2 STEAP3 SYT12 SYT8 TACSTD2 TAGLN2 TBC1D2 TBX6 TESMIN TFAP2A TGFA TGFBI TINAGL1 TK1 TLCD1 TM4SF1 TMC4 TMEM134 TMEM139 TMEM141 TMEM184A TMEM41A TMEM44 TNFRSF12A TNNT1 TONSL TPBG TPD52L1 TPD52L2 TPI1 TPX2 TRAF4 TRIM29 TRIM7 TRIP10 TRIP13 TROAP TRPT1 TUBA1C TUBA4A UBALD2 UBE2C UBE2E3 UBE2S UGT1A9 USP43 VGLL1 VSTM2L WFDC2 WNT7B XYLT2 ZFPL1 ZFYVE21

Column: can-22-2553_supplementary_table_s3_suppst3.xlsx-Venn_diagram-Unnamed_2
Caption: Table S3  Click here for additional data file
Genes (401): A2ML1 A4GALT ABHD12B ABLIM3 ABTB3 ACP7 ADAM12 ADAM19 ADAMTS15 ADAMTS16 ADM ADORA2B ADRA1B ADRB2 ADSS1 AHNAK2 AIM2 AKR1C1 AKR1C2 AMIGO2 ANGPTL4 ANXA1 ANXA8 ANXA8L1 APCDD1L APLN APOBEC3A ARC AREG ARHGAP23 ARHGEF4 ARK2C ARL4C ARL4D ARSI ARSJ ATP6V1B1 ATP8B3 BAALC BAIAP3 BARX1 BBOX1 BCAR3 BCO2 BMP1 BNIP3 BNIPL C15orf62 C1QTNF6 C6orf15 CA12 CASP14 CATSPER1 CAV1 CBARP CCBE1 CCDC9B CCL8 CCN1 CD109 CD44 CD70 CDA CDH26 CDK5R1 CEL CFAP20DC CFAP251 CFAP45 CGB7 CHST6 CLCA2 CLCA4 CLMB CLMP CLXN CMKLR2 CNTNAP3 COL17A1 COL1A1 COL4A6 COL5A3 COL6A1 COL6A2 COL6A3 COL6A6 COL7A1 CORO6 CPA4 CPXM1 CRABP2 CRCT1 CRLF1 CSMD2 CST6 CTSV CYP24A1 CYP26B1 CYP27C1 CYSRT1 DAW1 DCBLD2 DCUN1D5 DDIT4 DENND2C DEPDC7 DGKI DHRS9 DMBX1 DMKN DNAH11 DNAH17 DNER DPYSL4 DSC3 DSG3 DUSP5 DUSP7 EDN2 EGF EGFR EHD2 EMP1 ENKUR ENO2 ENTHD1 EREG ERFE ERMN ERRFI1 ETNK2 EVA1A FAM131C FAM171A2 FAM234B FAT2 FAT3 FGFBP1 FHOD3 FJX1 FN1 FOSL1 FRMD6 FSCN1 FST G0S2 GALNT14 GAS1 GDNF GJA1 GJB2 GJB4 GJB5 GJB6 GLI3 GPC1 GPM6B GPR87 GPSM1 GREB1L GSDMC GSTT2B HACD1 HAPLN1 HAS2 HCAR2 HCAR3 HEPHL1 HES2 HHLA1 HMGA2 HRAS HTR7 ICAM5 ID1 IFITM10 IGFBP6 IGFL1 IL11 IL13RA2 IL1A IL20RB IL31RA IL6 INKA1 IQCJ-SCHIP1 IRX3 ITGA3 ITGA5 ITGB3 IVL JAG2 KCNG1 KCNIP3 KCNMB4 KIFC3 KLC3 KLK13 KRT13 KRT14 KRT15 KRT16 KRT17 KRT4 KRT5 KRT6A KRT6B KRT6C KRT81 L1CAM LAMA1 LAMA5 LAMB3 LARP6 LDLRAD3 LETM2 LGALS1 LMTK3 LOX LOXL2 LOXL4 LPAR3 LRRC8A LTB4R LY6D LY6K LYPD3 MACROH2A2 MAMDC2 MAPK11 MAPK12 MAPK15 MCC MEAK7 MICALL1 MLLT11 MME MMP13 MROH6 MT1E MT1X MT2A MUC15 MUC16 NAGS NBPF15 NDRG4 NECTIN1 NIPAL4 NMB NOX5 NRG1 NRP2 NT5E NTF4 OSBP2 P2RY2 P2RY6 PACSIN3 PADI3 PAK6 PANX2 PAPPA PAX8 PCDHGB2 PCDHGC5 PHLDB2 PI15 PITPNC1 PITPNM2 PKP1 PLAU PLEKHG5 PLXNA1 PMEPA1 POLR3G POTEF PPFIA4 PPL PPP1R13L PPP1R14C PPP2R2C PPP4R4 PRNP PRSS27 PTGES PTHLH PTPN13 PTPRU PTPRZ1 PTX3 PWWP3B PXDNL PYGL RAB38 RAC3 RAET1E RAET1G RAET1L RBP1 RDX RFX8 RGS17 RGS20 RHCG RHOD RHOV RNASE7 RND3 RPTN RYR1 S100A2 S100A3 S100A4 S100A8 S100A9 S1PR5 SACK1A SCEL SCHIP1 SEMA3A SEMA4B SERPINB2 SERPINB3 SERPINB4 SERPINE1 SFN SH2D5 SH3TC2 SHC3 SLC16A3 SLC20A1 SLC22A4 SLC2A1 SLC2A3 SLC37A2 SLC4A3 SLC7A5 SLCO1B1 SLCO1B3 SNAI2 SOX7 SP6 SPEG SPHK1 SPOCD1 SPRR1A SPRR1B SPRR2A SPRR3 SRPX2 ST6GALNAC2 STC2 STMN3 STON2 STRIP2 SYT12 TANC2 TCF7L1 TCHH TENM2 TENT5B TFAP2C TGFB2 TGFBI TGM1 TGM2 THBD TINCR TM4SF19 TMEM132A TMEM158 TMEM40 TMPRSS11E TNC TNFRSF12A TNFRSF19 TNNI2 TNNT1 TP63 TP73 TRIM7 TRIM9 TUBB3 TUBB6 TWIST1 ULBP2 UNC13D UPK3B UPK3BL1 UPP1 VEGFC VGLL3 WDR86 WNT10A WNT7A WNT7B XG ZBED2 ZNF185 ZNF750
